Paper: PMC7247234
Gene lists read by software from the paper's tables and supplementary files (Rummagene). Names were converted to human gene symbols, whatever the organism studied; row order is not kept.

Column: 12935_2020_1268_MOESM4_ESM.xlsx-Sheet1-GeneName
Caption: genomic DNA of CSEC216 were sequenced with 30X average depth. WGS yielded 3,290,751 SNAs, 572,3**4**  Additional file 4: Table S3. SNA and INDEL data of CSEC216
Genes (766): KRT75 TELO2 REC8 PLEKHA6 ZNF578 FH NOL9 MARK2 SLC41A3 AP3B1 MYO10 DMC1 BPNT2 ZC3HAV1 HIPK2 TMEM201 ZNF33B ADRA1A TSPAN8 CNPPD1 PRDM14 RPS6KA6 MAP3K10 SLC35B2 HOXD10 MPEG1 VDR RAB3GAP2 NT5C2 SYT15 CBL CARF FAM186A SLC30A7 SNX2 NFYC OXER1 JPT1 CUBN PEX5 RORA FAM180B ST6GAL1 TNIP3 GALNT2 RDX FAM117B FARS2 RIPOR2 GDF6 TFDP2 REST TRAFD1 NR5A2 TRPS1 AK2 WFDC8 PAQR5 PPP1R3A ENTREP3 SCFD1 CST2 VAPA TPM1 PKHD1 MDC1 ISCA2 ST8SIA1 MAD1L1 CD40LG ASB8 GIPC2 OR6K3 NFE2L1 CACNG8 SLC6A18 CARNS1 MAPK4 PRKAA2 BRWD3 ZDHHC15 SRRM4 SERPINA5 KIR3DL2 SLC22A24 DNAI7 CNN2 TET2 TPGS2 DCBLD2 CDON CACFD1 LUZP1 ZIC1 GIT1 ZNF735 TOMM6 SPRY4 SSTR3 GGT7 B3GLCT RFWD3 CLN8 GPM6A FRA10AC1 MAP4K3 SLC22A5 RRP1B F13B NPRL3 TRHR SRA1 SLC20A1 PTGIS DDX51 KIAA1671 CACNA1E CACNA1I MRE11 PPP1CB ANKS1B SRSF8 PLXNA4 ATXN1 USP28 ZNF729 SMAD3 VCF2 TRERF1 TRIM5 ATXN3 ARMC9 RYR3 NFE2L2 AP4S1 TP53 YY1AP1 PRKD3 ZYG11B SWT1 SMPD1 RCAN1 OR5W2 DHX33 TTC33 SHPRH ZNF529 PPP1R12B STARD7 ATP5MC3 KIAA1958 SCRG1 GMCL1 CDK12 CYP2W1 KRT76 TTC7A SLC39A9 POLK ANKLE1 KRT35 UMPS MUC4 PSMB10 ZDHHC22 PTPRC CARHSP1 CTBP2 ZNF292 TBC1D22B BNC1 ZC3H12D MUC19 ANKRD22 TMEM132D IKZF5 RYBP ZNF585B RGS22 CPA4 IRAK1BP1 GK5 DCAF8 ABCA8 LRP12 MMP11 ADAT2 GTPBP1 IDH3B ZNF304 IGSF3 NDRG4 ACSM1 HAPLN1 TMTC1 ALG12 ZNF738 SLITRK2 PCYT1B SYT2 BDH1 ZMYM2 RABGAP1 YBX3 WWC1 PAK5 FAM149B1 ESCO2 CD247 SHANK2 CEP126 RNH1 ATN1 RGPD4 VAV1 SLC24A1 MTFMT DNAJC6 DACT3 BAZ2A SLFN13 GREB1L CDR2 SCUBE3 MAP3K15 NR3C2 GRIA2 COCH SUPT16H NOP2 SP4 RPL27A PBX2 RAP2B NCDN CDH11 STK35 GRK3 HTR3D BCL2L11 ZAN NUP188 P3H2 HELZ SLC25A27 SH3TC2 PTPN3 NFATC4 RASSF4 EIF5A2 HBS1L POPDC1 ADPRH CYP26C1 NHEJ1 ASAP3 DCUN1D3 CLCN3 MAP3K2 PAX4 MUC6 THRAP3 SLC16A3 CERS3 BRIP1 TYK2 DGKZ HYDIN OBSCN PRIM2 CASC3 ZFR2 PTBP2 KRTAP5-8 LONP1 TPM3 UGT3A1 GARRE1 PTPRJ RAB3IP TBC1D16 ARID3A CACNA1G SLC25A5 AMER1 MKI67 TRHDE SYNDIG1L CDK15 WIPI2 YTHDC1 KLHL7 MMACHC HPS4 DDX55 GDF10 G2E3 PTRH1 CDH12 MORC4 LCORL GPN3 KMT5A PYGB BTN3A2 SLC4A4 SMG5 NT5M ATF7IP PHLDB3 PHEX MLST8 IRAK3 ARHGEF1 RIMS1 NAV2 PNPLA5 SAPCD2 APOL6 CDK13 BLTP3B CRLS1 CETN1 CGB8 PRDM2 MMAB PRR21 NAXD C1orf21 COXFA4 SEMA6D TMEM79 NOL3 ATG10 MBIP ONECUT2 EXTL2 CYP4V2 SLC39A13 DGCR8 FER1L5 TIAM2 NSFL1C OR14I1 CYP4F11 SON GPRIN2 TNFSF14 ADGRF4 PCNX4 FRG1 RETREG3 KLHL42 TBC1D30 ZNF717 ZNF605 PLEKHS1 DBN1 NUDT10 WDR72 PSMC3 FRMPD1 KRT19 GPATCH11 MAP2K3 SSX1 TMEM69 DHDDS SETBP1 RAPGEFL1 ARL4C ZBTB8A PRKCE PRR27 ANKRD40 DIPK2A SNPH ZNF300 GCM1 PLCXD3 ASB5 HERPUD2 MAGEE1 CTLA4 CDC50B POU2AF1 CDC42EP3 RAB11FIP3 XG TENM4 PKD1L2 ZNF273 ATP1A1 NOS1AP PITPNB SEMA4D GLI2 IBA57 RD3 ATP8A1 KCNJ12 HLF ISL2 KLHL4 DDX18 TMEM106B SEMA5A DLGAP3 SWAP70 KCNN3 SMCO4 TBX1 FBXL14 BGN TWSG1 MRAS FOXP1 EPB41L1 MAPK13 LTBP2 MBP GPR31 NOS1 CREB3L3 AKAP11 C18orf63 CAV2 TMEM185A COL25A1 COL5A3 DNAH5 SDHB LEFTY2 CD86 CTDNEP1 FBXL17 SYNGR3 RSPO4 CPT1A TJP3 GFRA2 AR GGA2 HOXD13 GOLIM4 MCM6 PAK6 NCAN NIN IFNL4 PRR11 CYTH3 FOXN3 TPRX1 TRIM54 VKORC1L1 TTPAL CXCL14 DDHD1 TPTE PIWIL1 TNFSF8 PAX2 RASAL2 RPS24 NOX4 NRXN1 EML5 SP8 RECQL5 CNR1 CATSPERT INPP5B FOXI2 PRRX1 FRMD3 ALG6 ZNF84 HFM1 PCDH11X SLC44A3 TWF1 TCF4 ZNF610 CASQ1 GPX7 NOTCH2 KRT3 CH25H FADS6 LMO2 SACK1H CMAS CNOT6 SELENOI IGF2R KIAA1549L MYO5B SPN ZNF382 PDE7B TIFA REV3L GGT1 CACNG4 TSLIG3A EXOSC7 PAQR4 AKAP1 IGF1R FADD ENTPD4 TRIM44 CHTF18 ADAMTS17 ZNF28 KIFC1 SNX5 SLC2A3 GRHL2 MYH9 SIX4 BTN2A1 CLIP3 LSAMP POTED GALNT3 ACACB COPB2 G6PC1 DUSP5 CHCHD10 LRRC27 FASN ESRP1 PKP3 PRELP MTR RNF135 PPARGC1A SENP5 ATP6V1B2 RARRES1 ACADSB TMEM151B LRRK1 ILRUN PHLDB2 NCSTN AKR7L GCN1 PRDM7 CACNG7 MISO1 AGBL4 DEK KIR2DS4 OSTF1 IQSEC3 DMRTA1 MUC16 KCNJ10 ZNF587 HDHD3 IRS2 IRX4 TMEM64 SRSF10 CYP2S1 CACNA1A TNIP1 ZNF648 CD99L2 SLC41A2 OTULINL DAP3 PRKCB CTSK CEP63 NLRP11 PCMTD1 MAP2K7 FCN2 PTGES ACP3 ANO7 ATG13 SLC52A3 MXD4 HCN1 CFD ZNF492 ARRB1 PARD6B TXNL4A VPS13D FOXK1 C6orf47 SMARCA2 STX6 ZNF740 OR4C15 AHNAK2 LVRN TPRG1L MED24 BANP PGGHG KCNJ15 RPTOR PARVG KMT5C IQSEC1 KIR2DL1 FMO1 KIR2DL3 PCDHB4 CCDC198 DOP1B GMIP PDS5B BAIAP2 SMOX OSBPL6 DLGAP1 SHB ESRP2 KCNJ5 USF3 ABHD17A KIR3DL1 EIF4E2 BRD10 OR5B12 GPA33 ROCK2 RAB26 TBC1D13 NANOS1 ADD1 KCNAB1 ALS2 SERTM1 BNIP5 APOD SBK1 CCDC88C SERINC5 MEF2A CHST11 LRIG1 ARHGAP9 NSRP1 ARL17A IGFBPL1 LRP8 RBM47 ATXN1L SIVA1 SLC44A1 IRGQ ADRM1 ADAMTS3 STX2 HSD3B1 GAS2L1 ZNF804B BTBD9 GLMN ANO5 USO1 ZFPM1 TOP6BL BARX1 LDLRAP1 CSMD1 SH3PXD2A CYFIP1 TREML2 BPTF POLR3H BAG6 RASD2 CEMIP2 ANKRD30BL MTA2 STAM2 LARGE1 PALS1 QSOX2 PDPN DOK6 STXBP5 FRYL VPS13B OR5L1 PDE10A INHBA SRGAP1 GLCCI1 MTA3 ARFRP1 SOWAHC PLEKHM1 RREB1 TRIOBP MOBP EPHA1 SLC10A7 GRAMD1B DNER FZD10 SNX30 EBF3 USP20 MBNL1 SLC24A2 MLLT3 SUPT7L AMER2 DEFB116 KY NPAP1 PWWP2A MGRN1 BTN3A1 SPANXN5 SEC16A XKR3 KCNG4 TMEM169 SAMD14 DNAJC5 TADA1 DGKH ACIN1 EPHA7 PPP1R21 LAMP2 DTNA PODN ZNF331 SLC38A5 PJA1 AGBL1 SOX4 SIRPA ZFP41 FARSA TCEAL7 CD5 CNOT1 MAP9 CLEC2B RIMKLB HSDL1 SMC4 ADRB1 ISX WNT10B BNC2 EGLN3 TENT5C CNOT2 STAG1 MAF

Column: 12935_2020_1268_MOESM6_ESM.xlsx-Sheet1-gene_name
Caption: Additional file 6: Table S5. List of 44 genes related with ESCC were selected from literatures and COSMIC database
Genes (44): GLI1 RB1 NOTCH3 ALDH2 PCDH9 FAT1 MYC ACVR2A CREBBP BRCA2 MDM4 ZFHX4 CDKN2A KDM6A EP300 PTEN NOTCH2 PBRM1 TP53 SOX2 ARID1A LRP1B ATM CCND1 BRCA1 KEAP1 ARID1B NFE2L2 MECOM LAMA5 FN1 BCL6 CCND2 AJUBA EGFR NOTCH1 SFRP4 CTNNA2 FBXW7 PIK3CA AKT1 ERBB2 CSMD3 CHEK2
